Gene lists read by software from the paper's tables and supplementary files (Rummagene). Names were converted to human gene symbols, whatever the organism studied; row order is not kept.

Genes (50): RPS6KA6, PTPN7, CDK14, PGAM1, VRK3, AAK1, MAP3K2, TRIO, MTMR14, TNK1, CLK3, LATS1, TAOK1, CSNK1G1, MAP3K7, CDK17, ULK1, LIMK1, CSNK1E, SGPP1, MAP4K5, PPM1G, LYN, DDR2, EEF2K, CDK16, ABL2, STK39, MAP2K2, ROR2, CDK13, NANP, CSNK1D, PAN3, MAP3K11, MAP3K3, PTK2, PAK2, SSH2, TNIK, ARAF, PRKG1, RIPK2, MAP4K4, MYLK, SRPK2, PTPN22, DUSP16, MAP2K7, CDK8
Column: media-5.csv--Unnamed_0
Caption: the KP-enzymes with the greatest independent contribution to subtype classification (Fig. 3, Supplemental Table 4-**5**)

Genes (50): PDGFRB, RPS6KA2, CDK7, BTK, AAK1, MASTL, LATS2, CDK14, DCLK1, MARK1, TRIO, PRKD1, PBK, WEE1, CDK16, DUSP12, DCLK2, MAP3K2, TNS2, RPS6KA6, TAOK1, PRKG2, MYLK, CAMKK1, LIMK1, RIPK2, CAMK2D, CDC42BPB, RPS6KC1, MAP3K7, BUB1, ULK1, MAP3K11, CSNK1E, CSNK1G1, CDK17, PIK3R4, ROCK1, STK38L, CLK3, SMG1, TNIK, MAP4K5, PRKG1, NANP, RPS6KA5, DDR2, MAP4K1, PLK1, PTK2
Column: media-4.csv--Unnamed_0
Caption: elimination identified the KP-enzymes with the greatest independent contribution to subtype classification (Fig. 3, **Supplemental Table 4**)

Genes (380): SGK3, RPS6KB2, LMTK2, INPP5F, RPS6KC1, PTP4A1, SSH3, DYRK1A, CSF1R, MAP3K6, CSNK1D, PRAG1, ULK3, MASTL, INPP5A, RIOK2, CDK17, MELK, ABL1, MAP4K1, ACP5, PAK1, PLK1, KALRN, PTPRE, EIF2AK2, PTP4A3, DCLK2, PPP3CA, PRKD3, RNGTT, RPS6KA5, ULK1, PIK3CA, PAK4, CAMK2B, DUSP12, RPS6KA2, IRAK1, MINPP1, DUSP22, MAP4K4, MAST2, PLPP6, PRKD2, PPTC7, PDGFRB, MAPKAPK3, MAST3, PAN3, NRBP2, DAPK3, PRKCA, MAP2K1, SSH2, MAP3K3, PTPN12, PLPP3, NRBP1, SCYL2, PTK2, CTDSPL2, MTMR6, MAP3K20, ARAF, STK17B, CDK12, IRAK3, ERBB2, WNK1, MTMR3, PRKCD, CDK18, UBLCP1, LRRK2, PFKFB2, IRAK4, CDK16, RPS6KA3, RIPK2, PTK2B, MYLK, TTK, FES, MAST4, SPEG, PTK6, PRKCE, CDC42BPA, CLK3, CDC25C, BTK, SIK1, PRKD1, EPHB2, DDR2, NANP, PRKCZ, PRKCB, RAF1, CSNK1G3, LPIN2, SSU72, CDK9, INPPL1, EEF2K, DCLK1, CLK2, EYA3, PRKG1, FRK, MTMR2, PMM1, PPP1CA, SSH1, EIF2AK4, PRKACB, SLK, CDC42BPB, BRAF, MAP4K3, MTM1, SMG1, ABL2, MAP3K8, SYK, SGK2, TAOK2, WNK4, NEK9, HASPIN, DAPK1, LPIN3, VRK1, STK38L, PTPRG, NEK1, PKN3, NEK6, SCYL1, COQ8B, KIT, PTPN22, ADCK5, TAOK1, MARK4, GSK3B, DUSP9, LCK, MAPK1, GSK3A, MAPK13, MAP2K2, SNRK, LATS2, NEK3, PTPRK, PPM1G, DUSP11, MARK2, ERBB3, MAP3K1, HCK, PTPN14, BRSK1, CDK10, AKT1, PBK, KSR1, MAPKAPK5, MARK1, ALPL, CSNK1G1, LATS1, PSPH, PTPRJ, TBCK, MAPKAPK2, FYN, INPP5B, INPP4B, PDK2, ROCK1, PLPP1, PTPN6, MTOR, MAPK3, NT5DC3, PRKAA1, CASK, PRKCQ, MAP2K4, CDC25B, BMP2K, PRKDC, CAMK1D, ALPK1, PTPN1, ILKAP, PHLPP1, RPS6KA6, ILK, STK3, COQ8A, RIOK1, TNK2, NEK7, PAK2, HIPK1, SYNJ1, PGAM1, TRPM7, RIPK1, MTMR14, GRK6, SRPK1, CLK1, KSR2, MAP3K5, PFKFB3, DYRK4, INPP5D, MAPK8, ATR, TRIO, SYNJ2, PRP4K, PHKG2, PIK3R4, MTMR1, PKN1, FBP2, EPHB3, AAK1, LIMK1, BCKDK, CDC42BPG, INPP5K, MLKL, PTEN, STK10, SCYL3, PEAK1, PTPN21, CILK1, BUB1, BMX, DYRK2, MKNK2, PTPN2, CIT, SIK3, MINK1, PXK, TNIK, CAMKK2, DUSP16, PRKCH, PDGFRA, GRK2, PLPP2, PPP3CC, CDK8, STK25, TAOK3, TP53RK, PRKG2, PTPN7, MAP4K2, EPHB4, VRK2, MAP3K4, LPIN1, AKT2, GRK5, ERN2, STK17A, TNK1, PLPP7, PRKACA, STK4, MARK3, FGR, PTPN13, IKBKB, MAP3K2, CSNK1A1, GAK, ACVRL1, PTPN18, HIPK3, PRKACG, MAP2K3, BMPR2, CTDP1, RPAP2, STRADA, ALPI, MST1R, CDK14, DAPK2, PTPDC1, TESK2, PPP1CB, TLK2, NT5C, CAMK2D, CDK7, LYN, RPS6KA1, RPS6KA4, CDK2, STK11, ACP3, DMPK, ZAP70, TGFBR2, ROCK2, MAP2K7, PPP3CB, PTPN3, PNKP, IGF1R, STK26, LIMK2, RPS6KB1, PPM1L, MAP2K6, RIOK3, MET, OXSR1, VRK3, CTDSP1, BUB1B, EGFR, TLK1, STK39, CAMK2G, SGPP1, NEK4, PTPRA, TYK2, LMTK1, PTPN11, PRKCI, MAPK14, NT5C3B, CDK6, CDK11B, CSNK1E, AKT3, RNASEL, STK32C, MAP3K21, RIPK3, CAMK4, CAMKK1, SIK2, EPHA2, CDK1, WNK2, WEE1, MAP4K5, PKN2, ROR2, JAK3, PTPN9, SRPK2, CDK11A, TNS2, CHEK2, MAPK6, PTPRC, MAP3K7, CDK13, EIF2AK3, PPM1H, DDR1, SRC, MAP3K11
Column: media-15.csv--gene_id; media-14.csv--gene_id
Caption: across all conditions (q -value < 0.05, mean(t -statistic) > 0) (Fig. 7a, Methods, **Supplemental Table 15**)

Genes (1097): DUSP1, ROR1, TRIM32, EIF2AK4, TRIM60, CDK9, HECTD3, MYLK3, AFF4, RNF13, FANCL, PEAK1, PRKG2, TRIM48, AXL, MAP3K15, NEK7, ILKAP, LRRK2, SLK, MELK, DYRK3, AMFR, PPEF2, PRKD2, CDC42BPB, PLPPR2, MTMR14, MARK4, MERTK, STK16, RSPRY1, IKBKB, PLPPR3, VPS18, GRK6, SGK1, NIM1K, AMHR2, PTPDC1, INPP5J, PTPRG, VPS11, RNF150, RNF5, TRIM49C, UBR1, PDK3, RNF115, ACVR1, MEX3C, TTK, MST1R, EPHB3, PSKH2, ALPI, DTX3, ACVR1B, TBK1, RNF2, ANKK1, TRIM49, EPHB6, BIRC3, ZNRF2, PPM1B, NEDD4L, AKT1, PPP2CB, CSNK1A1, BPNT1, RNF26, PXYLP1, DUSP18, STRADB, RPS6KC1, RNF122, CAMK2D, UNKL, CBL, AURKC, PDXP, RNF169, INPP5B, MTMR4, PLPPR4, CDK16, TEK, UBE3C, PLPP5, PPM1D, PTPRR, BRAP, RNF125, EIF2AK3, STK3, RNF166, DNAJC6, PLPP7, RNF222, RNF145, PDPK1, INPP5D, PPM1K, FER, UBOX5, CDKL3, MAP3K13, PTPN20, UBE3A, MNAT1, TRIM64, CAMK1D, PPM1A, CDKL4, MAPK4, GRK4, STK39, GAK, ZNF280A, PFKFB2, TSSK2, RAD18, ARK2C, SSU72, LIMK2, CAMKV, PRKG1, HIPK1, PRAG1, TLK1, LMTK2, ARIH1, RNF225, PTPN9, PPP2CA, RFFL, TRIM6, ERBB2, PTP4A2, CBLL1, NT5C1A, LRSAM1, G6PC3, ADCK1, PRKCQ, UBE4A, RNF207, PIM2, RAG1, STK32A, RSKR, MAPK6, MYO3A, TPTE2, TRIM15, FBP1, PKN2, PPM1E, MAP3K4, IRAK1, TESK2, RNF220, RNF6, OCRL, UHRF2, PPP1CB, MID2, HASPIN, TIGAR, CAMK1G, MAP3K6, NEK11, STK36, CDC42BPA, PRKAA2, AKT2, GRK2, BMPR1B, CIT, COP1, SPEG, CBLB, LPIN2, TNK2, KSR1, CHFR, NEK6, ALPP, PJA1, WEE1, RNF38, RNF212B, DYRK1B, MAPK14, PHLPP2, WWP1, UBE4B, PTPRE, PLPP6, PRKCD, PLAG1, LONRF3, ABL2, TRIM43B, INSRR, PTPMT1, STK24, MAP4K3, BPGM, DDR1, TEC, KIT, TRIM59, RBCK1, CAMK1, SSH1, UBR4, PPP1CC, TRIM45, NEK1, ILK, DCST1, HIPK3, TYK2, TRIB2, PPP1CA, SYK, TRIM49B, TRIM63, VPS41, ZNRF3, OBI1, HECTD4, CSK, TPTE, CSNK1D, PTPRS, SSH2, CDK5, LTK, RNF39, TRIM26, PHKG1, RC3H2, CAMKK1, TXK, CTDSP1, PTPN5, PTPN18, CSNK1E, SCAF11, STK32C, BIRC2, CDK10, MAP3K20, ALPG, MAPK8, SMURF1, TRIM11, MAP4K4, RNF180, TRIM68, EIF2AK1, ERBB3, MARCHF2, IKBKE, EPHB2, ZSWIM2, DUSP9, RNF141, EPHA1, PTK7, RNASEL, WNK2, MARK3, FGFR3, CDK18, ULK3, GSK3A, DYRK2, MUSK, CLK4, NUAK1, TMEM129, PKN3, TBCK, DAPK2, SYVN1, PTPN1, RNF8, PTPN2, BIRC7, EIF2AK2, RNF144A, PTP4A3, PNCK, TAOK1, TRIB3, PSPH, PTPN23, SBK3, MAP2K1, BARD1, RNFT2, PDGFRA, CHUK, TRIM36, TSSK4, PTPRB, RNF19A, MAPK12, KALRN, ACP4, NEDD4, NTRK1, STK25, CDK4, FGFR2, CDK20, ACVR2B, PRKACA, ALPK3, MINK1, ABL1, FYN, INPP4B, CASK, MAPK11, CDK11B, RNF212, HIPK2, CBLC, RPS6KA2, RIOK1, PDP2, RNF34, SNRK, ZNF511, MYLK4, EYA2, MTMR2, ZNRF1, PLPP3, MAEA, PPP4C, RNF41, SRPK1, MAP2K6, PBK, RNF187, PPM1N, INPP5F, MARCHF4, RNF44, TAOK3, FGR, TIE1, EYA1, DCLK2, ERN1, SMG1, MEX3B, UBLCP1, WEE2, FASTK, SRMS, RNF121, MAP3K5, CDKN3, CDK17, ZFTRAF1, IMPA1, CSNK1G3, HERC1, SYNJ1, EYA3, HUWE1, LONRF2, MKRN2, INSR, FLT1, NEURL1B, CSNK1G2, DAPK3, RMND5A, TRIM22, TRIM58, ACP2, ZFP91, TRIM40, PTPRJ, RMND5B, MARCHF9, RNF208, MAST1, PLPPR5, MARCHF8, PRKCG, MAP2K5, AAK1, SRPK2, SIAH3, RNF32, RNF139, CAMK2A, BRSK1, ERBB4, PRKN, BUB1, PDZRN3, STK33, SGK3, RIPK1, SRPK3, TRIM71, OBSCN, TRIM64C, RNF114, PRKAA1, DTX2, RNF123, TSSK1B, PTK6, RNF217, CCNB1IP1, MAST3, NEK10, UBE3D, UBR2, RNF113B, RNF7, INPP1, DDR2, RNFT1, PTP4A1, TEX14, ULK4, PCGF5, DYRK1A, NUAK2, MTM1, CSNK2A1, DTX4, CBLL2, CLK3, TRIM9, RFPL2, MAP3K8, PEX10, ULK2, EPHA6, PHLPP1, RFPL3, BTK, IMPA2, TRAF4, PPM1J, RET, ACP1, RPS6KA4, RNF167, BRCA1, G2E3, PKN1, SRC, PAK1, MAP3K10, PAK6, PGAM1, RNF182, SCYL2, PIK3CG, PDIK1L, MEX3A, TRIM50, MAP3K11, MET, MYCBP2, PRKCI, RNF135, STK32B, MAST4, TGFBR2, DUSP6, IHO1, CDK8, TRIM42, PEX12, ACVRL1, PRKCH, PHPT1, PLK4, KMT2C, ACP7, CDC25A, ZNRF4, RPS6KB1, TRIM51, TRIM67, VPS8, ITCH, PCGF3, RNF43, DUSP14, RPS6KA6, PAN3, PHRF1, PDK1, ADCK5, PKDCC, NT5C1B, HERC2, MYO3B, CDK19, MAPKAPK2, CDK1, HCK, CDC42BPG, NFXL1, NLK, MOS, SGPP1, RNF168, MAP2K3, DUSP7, ALK, HUNK, TRIM17, IRF2BP1, RING1, INPP5K, PSKH1, TRIM34, IRAK2, RNF186, BMX, DUSP2, VRK1, MTMR8, EPHA10, TRIM37, PPM1H, MATK, RIPK3, RNF175, ACVR2A, MARCHF11, MAP2K4, DUSP21, PPP3CB, RLIM, LMTK1, ACP3, TRIM23, PRKCB, STK40, TTN, ADCK2, CLK1, PPM1M, TRIM5, NT5C3A, NT5M, RLF, TRIML1, MARCHF10, GRK5, CGRRF1, PUDP, BCKDK, TRAF5, RPS6KA3, RNF4, MTOR, PDK4, LPIN1, PHKG2, SCYL3, RNF126, PPP6C, STK11, NRBP1, MTMR6, PLK1, TRIM4, RIPK2, PTPRH, MKNK1, RNF213, PTPRO, WNK1, RPAP2, NT5C3B, MAPKAPK3, FBP2, INPP5A, TRIM39, VPS29, PPM1F, TRIP12, TRIM75, TYRO3, MARK2, TTC3, PRKX, MOK, DTX1, MYLK2, RNF25, BFAR, RNF183, GRK7, TRIB1, PMM1, RFPL4A, DUSP19, PELI1, PPIL2, CDK2, YES1, PFKFB4, AREL1, MTMR7, MLKL, PTPRK, PTPN21, MARCHF3, TLK2, MAP3K21, DSTYK, PRPF19, RNF157, VRK3, CAMK4, MDM2, FGFR1, CUL9, DZIP3, SIAH1, UBR5, PRP4K, MARK1, LONRF1, PLK5, STK17A, SBK1, NEK4, CDKL1, ACP5, POMK, SH3RF3, PPM1G, NT5E, NTRK3, CDKL5, MAPK10, EPHA7, PTPN12, WNK3, DUSP8, PPP3CA, HIPK4, SMURF2, PDK2, FGFR4, RFPL4B, ROCK2, CDK14, TAOK2, BMPR2, INPPL1, FLT4, ATM, XIAP, ANKIB1, EPHA4, RNF224, TNS2, TRIM25, RPS6KA1, PLK2, CDK6, INPP4A, TRIM65, TRIM38, EPHB4, PTPN14, DTX3L, NRK, COQ8A, ROR2, CDC25B, SIK2, RPS6KA5, MAPK1, SH3RF2, CSF1R, CAMK2G, RAPSN, TRIM13, RNF149, CDK13, PTPN4, TRPM7, STK38L, EPHA3, RNF170, ZFPL1, ULK1, TESK1, UBE3B, ARIH2, MDM4, PTPRM, SIK3, PTPRT, BRAF, SCYL1, PTK2B, CSNK1A1L, TSSK6, MAK, PLPP4, STK26, SH3RF1, PRKD1, NEURL1, NT5C2, BMP2K, TRIM28, MAPK13, PLK3, PTPRZ1, CSNK2A3, SHPRH, EPHB1, RFWD3, STYK1, TRIM33, RBX1, TNNI3K, MAPK7, MAP3K14, TRIM52, RNF20, LATS2, CHEK1, CDK3, MARCHF1, PRKD3, EPHA8, PELI2, PJA2, TRIM61, NT5C, SSH3, TRIM21, PHF7, PDP1, PAK2, IRF2BP2, LATS1, STK38, MECOM, RAF1, MKRN3, DUSP26, PTPN13, TRIM41, MAP3K19, PTPN7, ZNF521, RNF14, ACVR1C, RNF148, PTPRC, RNF214, FES, DUSP3, RNF152, PKMYT1, GRK1, TRAF6, MAP3K7, CLK2, TRIM7, PPP3CC, EGFR, DUSP10, TRAF3, PCGF2, TRIO, COQ8B, MAST2, PRKACG, RNF10, MARCHF5, RFPL4AL1, E4F1, PFKFB3, AKT3, HERC5, NRBP2, DUSP12, FLT3, ALPK2, INPP5E, DUSP11, PCGF6, STK17B, RNF24, PTK2, BUB1B, ATR, TRIM56, LMTK3, UHMK1, PML, MAPK9, CDC25C, BMI1, CAMK2B, PTPRQ, KDR, RIOK2, DUSP28, MAP2K2, RNF113A, LTN1, RNF181, UHRF1, RPS6KL1, PPTC7, RNF130, NANP, TTBK2, CSNK1G1, MAP4K5, HERC3, JAK3, NTRK2, RNF103, SGPP2, STUB1, DUSP4, MTMR3, TRIM46, LYN, PRKCA, RNF111, PTPN11, PGAM2, MAP3K9, WDR59, PIM1, UBR7, IRF2BPL, DAPK1, PGAM4, CDC7, NEK9, ERN2, PAK5, LNX2, CDC14A, DUSP5, ARAF, G6PC1, KMT2D, MKRN1, PTPRA, PTPN3, PIK3R4, CAMKK2, HACE1, NSMCE1, MIB1, STK4, NFX1, BMPR1A, PELI3, RNGTT, TRIM73, PRKACB, STK10, BLK, MARCHF7, TRIM10, MAP3K2, JAK2, TRAIP, PGAM5, TNK1, HERC4, G6PC2, NEK5, TRIM69, ITK, HECTD1, EPM2A, VRK2, PDZRN4, PXK, CSNK2A2, MAP3K3, MDP1, CTDSP2, IRAK4, TRIM27, PPP5C, RNF128, PTPRD, SACM1L, DCLK3, IRAK3, DUSP23, NEK2, STK31, CDK15, RNF138, ALPL, ALPK1, ZNF341, PASK, HLTF, CDK12, MUL1, PFKFB1, TTBK1, FIG4, MKNK2, TRIM54, MAP3K12, TRIM24, RFPL1, ACP6, TGFBR1, RPS6KB2, CDC14B, TNIK, TP53RK, PTEN, NOSIP, TRPM6, CHEK2, MIB2, PRKDC, MGRN1, WDSUB1, MAP2K7, DUSP16, PEX2, EYA4, DYRK4, STKLD1, SBK2, GSK3B, NHLRC1, NEURL3, EEF2K, PINK1, TRIM43, PTPRN2, TRIM55, LIMK1, ANAPC11, TRAF7, RNF146, WNK4, BPNT2, TRIM8, PLAGL1, TRIM3, CTDSPL, TRIM72, SYNJ2, PLPP2, MSL2, PPM1L, PPEF1, FRK, RIOK3, RC3H1, MAP4K1, NT5DC3, PTPRU, BRSK2, AURKA, OXSR1, PIM3, NEK3, AURKB, CILK1, STK35, DMPK, TRIM2, TRIM64B, CTDP1, PTPN22, ENOPH1, MAP4K2, HECW2, TRIM74, RCHY1, RNF112, KSR2, DUSP22, TRIM35, DCLK1, TRAF2, PGP, TRIM49D1, CDK7, SIAH2, HECW1, SIK1, SGK2, MAPKAPK5, RYK, ROS1, NEK8, MEX3D, RNF151, EPHX2, RNF11, HERC6, LNX1, MYLIP, RNF215, RNF185, DUSP29, EPHA5, STRADA, GRK3, PRKCZ, MID1, WWP2, ZAP70, TSSK3, UNK, ZXDC, CTDNEP1, PRKCE, RNF223, ROCK1, PIK3CA, RNF216, HECTD2, MAPK3, RNF144B, MAPK15, UBR3, RNF40, CDK11A, LHPP, MASTL, MYLK, PNKP, PDGFRB, CTDSPL2, LRRK1, ZNF598, PHOSPHO1, EPHA2, CNOT4, RNF133, DUSP15, KCMF1, TRIM77, TRIM47, RNF31, RBBP6, ZBTB12, MAP3K1, CDKL2, TRIML2, RNF17, IGF1R, PTPN6, MTMR1, TRIM62, MARCHF6, MINPP1, TOPORS, PTPRF, PAK3, RIPK4, TRIM31, LPIN3, RNF19B, LCK, PAK4, PLPP1, JAK1, PCGF1, PHOSPHO2
Column: media-16.csv--AAK1; media-17.csv--gene_id
Caption: our cell line and drug perturbation panel with four different guides per target (Methods, **Supplemental Table 16**)

Paper: PMC9949144
